Paper: PMC6071982
Source: Rummagene, which extracts columns of genes from supplementary tables. Genes are given as human symbols even where the study used another organism, and not in the table's order.

Column: pone.0201278.s018.xlsx-S13_Table-Unnamed_1
Caption: adjusted p-value and log2 fold change (log2FC) were imported into IPA® as human orthologues (**S13 Table**)  Concordant genes in F1 generation uploaded into the Ingenuity® Pathway Analysis software suite using human orthologues.(XLSX)  Click here for additional data file
Genes (373): ABCA12, ABCC6, ABCE1, ABCF1, ACACA, ACBD4, ACE, ACLY, ACOX1, ACP7, ACY1, ACY3, ADD1, ADGRA2, ADIPOR1, ADK, ADSL, AHR, AK3, AKR1B1, ALDH1A2, ALDH1L1, ALG11, ANO5, APOB, APRT, AQP10, ARHGEF6, ASPM, ATL3, ATP13A1, ATP1A1, ATP2A2, AZIN1, B2M, BAIAP2L1, BAIAP2L2, BCL6, BCO1, BMPR1A, BPIFC, C3, CACNA1H, CAD, CANX, CARS1, CASP6, CBLN3, CBLN4, CBS, CCDC51, CCDC90B, CD9, CERS5, CFD, CHCHD3, CHCHD7, CHKA, CLMN, CLPX, CLTA, CMPK2, COA3, COL14A1, COLEC10, COMT, COPB1, COPB2, COPG2, CORO2A, COX4I2, COX5A, CPEB4, CREB3L3, CRLF3, CSDC2, CTH, CTR9, CXXC5, CYB5B, CYP39A1, CYP3A4, CYP46A1, DAGLA, DCUN1D4, DDX39A, DEPDC5, DGKZ, DLG1, DNAJB11, DNAJC19, DNASE1L3, DNASE2, DRC1, DSCAM, DSCC1, DUSP22, EDEM1, EEF2K, EGFL7, EIF2S1, EIF4G3, ELAC2, ELOVL4, EMILIN1, ENTREP1, EPDR1, EPHA3, EPPK1, ESR1, EVI5, EZH1, F13B, FABP7, FAM219B, FASN, FAT2, FDX1, FILIP1, FMO5, FRY, FTSJ3, FXYD1, GDE1, GET4, GFRA3, GGACT, GLOD5, GLS2, GLUD1, GNE, GNPDA1, GOLGA5, GOLT1B, GORASP2, GOT1, GPCPD1, GPD1, GRB14, GRM6, GRPEL1, GSTA1, HACD1, HACL2, HBP1, HELZ2, HERPUD2, HEXA, HIBADH, HIRIP3, HMGB3, HMGN1, HNRNPL, HPS3, HSF2, HSPA4, HSPA9, HSPD1, HTATIP2, HYKK, IDH3A, IFIT2, IFIT3, IGFBP2, IRGC, ISG15, ISOC2, ITCH, ITGB1, KAT6B, KIF16B, KLHL21, KRT4, KRT84, LARS1, LEPR, LGALS2, LGALS9, LMBR1L, LONP1, LOXL2, LPAR2, LRRC75B, LXN, LYST, MAGI1, MAT1A, MBNL3, MGAT1, MGAT4B, MGLL, MICAL2, MOB1B, MPP7, MRC1, MTDH, MTREX, MYO3A, NACA, NCLN, NDNF, NPC2, NRXN1, NRXN3, NSDHL, NUCKS1, OAT, OAZ1, OAZ2, OXNAD1, OXSR1, P3H3, PAQR3, PARK7, PCSK7, PDE4B, PDK4, PEBP1, PGLS, PGM2, PHACTR2, PHKA2, PHKG1, PHLDB1, PITPNB, PLCD3, PLCE1, PLEKHA1, PLLP, PLPP2, PLS3, POFUT4, POLH, POLR3H, PPFIBP1, PPIA, PPP1R13B, PRKAG2, PRKCQ, PRMT1, PRODH, PRPF4, PRPF40A, PRR13, PSME4, PTGDS, PTGES3, PTMA, PTP4A3, PXK, PXYLP1, RAB6B, RAPH1, RBP2, RETSAT, RGN, RNF213, RNF216, RNF34, RPIA, RPL11, RPL18, RPL19, RPL21, RPL29, RPL32, RPL36, RPL36A, RPL38, RPL5, RPS15A, RPS17, RPS18, RPS2, RPS25, RPS26, RPS27, RPS28, RPS7, RPS8, RRBP1, RSAD2, RSU1, RXRA, RYR1, S100A10, SAT2, SCARB1, SDF2, SDF2L1, SELE, SELP, SEMA3F, SEMA4B, SEPHS1, SERPINA1, SERPINB1, SESTD1, SFXN2, SGK3, SH2D5, SH3BGRL, SH3GL1, SH3KBP1, SHC2, SHROOM2, SLC10A4, SLC12A7, SLC13A3, SLC16A4, SLC20A1, SLC25A1, SLC25A17, SLC26A2, SLC26A6, SLC29A1, SLC33A1, SLC41A1, SLC43A2, SLC43A3, SLC47A2, SLCO2A1, SMARCA1, SMARCA5, SMARCD1, SNRPD1, SNRPD3, SPINK4, SREBF1, SRGN, STAG2, STBD1, STEAP4, STK11IP, SULT1A1, SULT1A3, SYCE2, SYMPK, SYT5, TAOK3, TARS1, TAS1R3, TFDP1, TGFBI, THOP1, THRAP3, TLE3, TM4SF4, TMCC1, TMEM220, TMSB4X, TNFRSF19, TNS2, TOMM70, TPT1, TSPEAR, UBE2D2, UBE2H, UBE4B, UBL3, UBQLN4, UROC1, UVSSA, VARS1, VCP, VLDLR, WDR47, WDR62, XIAP, XPOT, YY1, ZC3H15, ZFYVE16
